Paper: PMC4012173
Source: Rummagene, which extracts columns of genes from supplementary tables. Genes are given as human symbols even where the study used another organism, and not in the table's order.

Column: 1467-4866-15-4.nxml--identifier
Caption: most recent studies using the STRIP distillation method describe the conversion of BaSO4 to Ag**2**  Results of STRIP distillation with 10 ml 5% ZnAc trapNa2SO4 (solid, distilled)C1C2C3C4C5C6C7C8C9C10C11C12C13
Genes (9): C3, SUPT20H, C5, C6, C4A, C9, C7, C12orf57, C2
